Paper: PMC11378575
Gene lists read by software from the paper's tables and supplementary files (Rummagene). Names were converted to human gene symbols, whatever the organism studied; row order is not kept.

Column: 40662_2024_401_MOESM1_ESM.docx-0-Genes
Genes (9): CACNA2D4 CACNA1F CACNA1C CACNA1S CACNB2 CACNA2D1 CACNA1D CACNA2D3 CACNA2D2
